Paper: PMC12596359
Gene lists read by software from the paper's tables and supplementary files (Rummagene). Names were converted to human gene symbols, whatever the organism studied; row order is not kept.

Column: 10753_2025_2278_MOESM5_ESM.docx-0-Target_names
Genes (14): CCL20 CCL3 CCL5 CCR5 CCR6 CXCL10 CXCL11 CXCL12 IL17A IL6 MMP9 STAT1 STAT3 VEGFA

Column: 10753_2025_2278_MOESM6_ESM.docx-0-Targets
Genes (8): ATF4 CD4 DDIT3 DNAJB2 GAPDH HSPA5 PECAM1 TLR2
